Gene lists read by software from the paper's tables and supplementary files (Rummagene). Names were converted to human gene symbols, whatever the organism studied; row order is not kept.

Genes (129): IL32 UBE3A THBS1 CEBPD TBP MIF PSMD10 OSM TGM2 IL1A POU2F1 IL3 SNAPC3 APP CD47 TLR1 RORC ITGAM TLR9 HMOX1 PYCARD PLG TLR8 TREM1 PROK2 GAPDH RAF1 HRAS CASP1 CSF1 SNAPC1 SCD F7 PDCD4 PF4 POLG ATG7 TLR4 PLD2 STAT6 RELB TAC1 PNKP LPL IRAK1 MRPL12 IL17F IRAK2 FAT1 IL13 TLR5 MAP3K7 TP63 ATP8B1 NOD2 TLR7 IKBKB STK40 SAA1 CXCL8 CLEC7A THBD SNAPC2 RELA IL4 S100A8 NLRP3 RNASEL TXN CD163 IL1B TLR2 TERT PML PGF IL33 JUN CD14 LILRB4 IRAK4 FANCA BIRC3 FCER1G AIM2 IL17A AHR IL37 S100A7 LIPG IL25 NFKBIA JAG2 C5 S100A9 TSC22D1 TLR6 MRPL14 XIAP GLI1 SMPD2 LONP1 BIRC2 FCGR2A CAMP TNF CUX1 P2RX7 TNFRSF1A C1QBP CD69 FGF19 PRKCD SELPLG SNAPC4 APOA1 LAMA3 IFNA2 HSF2 POPDC2 TAB1 SPHK1 MYD88 CNOT7 BMP7 MALSU1 PLA2G4A ITGAX PAPOLA NLRP12
Column: pone.0124877.s005.xls-Sheet0-Upstream_Regulator_Analysis_Day_4_right_vs_Day_4_uninfected_SYSTEMIC
Caption: URA of RNA-seq data for systemic response, Day 4.The data used for this analysis compared non-infected ears from challenged mice compared to naïve mice.(XLS)  Click here for additional data file

Genes (580): RPS15 ZNF217 XIAP HNF4A TNFRSF25 CRHR2 PRKD1 CASP8 RPSA TAF4B PTGDR UGDH EGF LIPG LEP CCN5 PHB2 CXCL12 IFNAR2 MAVS SMPD2 ABL1 NCR3 EPAS1 GATA1 SYK BAG1 DEK TLR4 MAP2K7 NFKBIA CDK9 CREM NUPR1 ATG7 JAK1 RPL35A RETN SMARCE1 FOXL2 EZH2 ESR2 PGR INS FN1 ETV1 KRAS BECN1 KDM5A APEX1 IL6ST LILRB4 CASP1 FAS CDKN2A KLF5 TSC22D1 RIGI HTATIP2 SP4 PRSS2 ULBP2 IFNB1 NRG1 IFNG RPS18 IRF4 TP63 COL18A1 IL12B BRD4 CDH1 HSPA9 CD47 NLRP12 RPS6KB1 MSR1 KDM5B TAC1 EREG SMARCB1 HTRA1 NGF ZFP36 ESR1 LRP6 PLAAT4 BMP7 CDK8 PLAA GAPDH PKM ERBB3 LILRA2 YWHAZ STAB1 IL17A HSPB3 PIK3CG HMGB1 IL10 IL21 ADORA2B PTTG1 ADRB2 PLAUR ADORA2A IFNAR1 PPRC1 HIF1A ZYX EIF4G1 PTGS2 WT1 HOXA9 ATF4 CTR9 MAPK1 RTKN YBX1 ID1 PRKCA CEBPE PPARG CEBPB HGF TLR1 CTSZ RORC FAT1 NAMPT CD3E SIN3A TRAF6 STMN1 SOCS1 PTGER1 STK40 E2F1 TGFB2 KLF2 LAMA3 ITIH1 SMARCA4 CARM1 CD274 HSF2 NR3C1 EBI3 PRKCE FOXA1 F2 AR SNAI1 CD40LG HDAC1 ITGAX ALOX15 FPR2 TACR1 IKBKE MYD88 IL36B SARM1 NFIX DICER1 RB1 PTGER2 PTPRC SP3 IL13RA2 PF4 MMP9 RARB NOTCH3 KRT14 AMH ABL2 LPL SLC29A1 IL18RAP SPP1 MMP14 RPL12 NFIL3 TLR2 TICAM1 TSLP MYCBP ADIPOQ PIAS1 USF1 NOX4 TNFSF9 CXCR4 KLB CAMK2G SIN3B IL5 NPC1 ENG CEBPA TLR5 ATF3 FCGR2A CLDN7 GNE GSK3B CASP10 NPC2 IL1RN SCUBE3 SERPINB5 ADRM1 FOS PSMD4 P2RX7 IL6 CC2D1A PIK3R1 SPHK1 RAC1 IKBKB IRF3 NFE2L2 KLF11 TAB1 FGFR1 IL4 LGALS3 MUC4 BSG EGR1 FOXK2 SATB1 C5 BIRC3 SBDS CHUK HSPB8 TRAF3IP2 KLF6 SPDEF AHR APP SFN NCOR2 FOXO1 PDCD1 HSPB6 SPI1 NEUROG1 YY1 LILRA4 STAT2 ESRRG IFNL1 S100A10 HDAC6 CEBPD MAPK14 JAK2 RUNX1T1 SYVN1 LHCGR ZC3HAV1 AZGP1 CD209 NFATC2 SLAMF7 HIF3A POSTN NTRK1 CD28 MET IL31 RNASE2 USP18 TNF NCOR1 CRH ELK1 CSF1 S100A7 OSCAR TNIP3 MIF ERBB2 IL1R2 CD5 MUC1 TYK2 HRAS CHI3L1 CTNNB1 RPS12 CIP2A SRC THBD MAP2K1 SMAD7 MKNK1 TLR7 AGR2 OSMR RNASE1 ICOS BRCA1 ANG MMP2 IL13 GFI1 NFKB1 MAP2K3 PTH SCD MAP2K4 FANCC NFATC1 ELF1 PROK2 SERPINA1 BST2 RPS11 CYP1B1 HDAC4 IRS1 IL32 TLR6 AGER IL24 CLEC7A ATP2A1 MAPK9 RGS3 LCK CD44 UBE3A CNOT7 PPP2CA SOCS3 TIGIT EP300 IL25 TBK1 PRKCI FCER1G CD69 CD46 ANPEP CD14 MTOR TNFSF12 WNT5A MAP2K6 PRL CDKN2C IL7 STAT1 IL9 ELF4 TNFSF14 S100A6 S100A9 ALB ATM SP1 ULBP1 MAPKAPK2 E2F4 DPP4 IL33 ENO1 ACE RELA PPARD HNRNPA2B1 GMFG SUV39H1 CAMP IFNA2 SMAD6 NCR1 HDAC11 OLR1 HSPD1 LBP IL2 SOX11 CCL5 CREBBP CHEK1 TCF7L2 S100A8 AXL TGM2 PLA2G2A USF2 TLR3 TERT POLR2A ELAVL1 PLA2G4A BCL6 BRAF OSM TNFSF11 HLX CSF2 UXT FBXW7 RPL11 PIK3CA PAK1 ADAM12 IL15 IRF9 MYC FOSL1 BRD2 JAK3 NDRG1 FASLG RPL15 PDCD4 LPAR2 ERBB4 NFKB2 GABPA TREM1 VHL PAF1 SIRT6 ATR REL FCGR3A BIRC2 GNA15 GLI2 FCER2 PDLIM2 TBP TNFSF15 IRF1 XBP1 NCOA1 RNF216 PLAU HIC1 IL3 PLD1 CD40 IKBKG TXN NOD2 ZAP70 TNFRSF18 TP53 LPAR1 PIAS3 JUNB MAP3K7 RELB IL23R FOXO3 HDAC3 AKT3 ELF3 PROC TNFRSF1A GLI1 IL18 EGFR PSMD14 PTAFR TSC22D3 IL1B CREB1 VEGFA DUSP1 ITGB2 IL1RAP CCL3 ITGAL POPDC2 FANCA ITGB1 FGF7 GATA2 IL17D KLRD1 DDB2 ADAM15 PLG TNFRSF12A PTPN22 CSF3 HOXD10 HMOX1 HNRNPA1 KITLG CDKN1A NFYB TLR9 ERVW-1 HAS2 NOS2 CDK1 SRF RXRA DACH1 TLR8 FES GRK2 FASN CCL2 CRHR1 SMARCA2 JUN ACSL5 STAT6 IRAK2 ZNF148 PNN ETS1 PTGER4 IL27 IGBP1 F7 SELPLG ATF1 PRDM1 THBS1 RBPJ YAP1 ITGAM TIRAP SMAD4 CXCL8 TGFB1 PIM2 ATF2 SIRT1 JAG2 TRAF2 HSPB1 PRKCD PELI1 CCN2 CRTC2 TAL1 JUND EIF2AK2 YWHAE TNFSF10 NEDD9 FURIN IL17F KDM3A FGF21 IL1A IGF1 KCNN4 HNF1A PRTN3 PIAS4 STAT3 TGFA ANXA2 PGF ICAM1 IL22 CD163 APOA1 RAF1 IL37 TRAF3 FGF2 SCARB1 HSPB2
Column: pone.0124877.s002.xls-Sheet0-Upstream_Regulator_Analysis_of_Day_1_left_vs_Day_1_right_LOCAL
Caption: and inhibited pathways here (Tables 5 and 6; full URA data are available in **S2**)  URA of RNA-seq data from local response, Day 1.The data used for this analysis compared infected ears to non-infected ears from challenged mice.(XLS)  Click here for additional data file

Genes (558): HMOX1 IL1R2 ITIH1 ETV1 SMAD4 JAK1 MAP2K4 NFATC3 TRAF6 PROK2 UHRF2 RUNX3 MAP3K7 CLDN7 ETS2 WT1 FAS LPL TBX21 HIC1 SUPT16H KITLG BAG1 AXL IFNAR2 CSF1 CD40LG TLR7 CD209 TGFB1 JAK3 IL10 FCGR2A NFKB1 IL32 BIRC2 FES KLRD1 SPHK1 IL12B CSF2 MIF HIF1A HP MTOR SUV39H1 CREBBP HDAC3 GTF2B HOXA10 HSPB6 ITGA4 CASP1 PPRC1 PRTN3 CXCL8 ELK1 SIRT1 PGR F2 NFIX FOXO1 XIAP RPS6KB1 FOXO3 ITGAX EBI3 ELF3 ANXA2 IL24 PRKCE OSCAR EREG SFN APOA1 RAC1 IGBP1 GMFG AMH PTEN MYC PLA2G2A ALOX15 PSMD14 HLX PRKCD EHF BSG PIK3CA S100A9 PIM3 IL4 IL3 FOS LAIR1 IL27 HAS2 NOX4 TLR5 CD44 HSPB2 IL25 CEBPB TLR6 RNASEL TBP GAPDH IL13RA2 SPDEF CCL5 F2R CD4 S100A8 YWHAE BCL6 MAPK1 ATF1 IRF7 CD244 DDB2 NGF TNFSF15 CD163 PROC MAPK14 RPL35A CLEC7A DACH1 FANCC NEUROG1 HNRNPA2B1 JUN ADIPOQ KDM3A ADAM12 IFNA2 SIRT6 ITGAV IFNL1 CXCR4 CD28 IRF9 IL17A HRAS TIGIT HSPD1 WWTR1 HMGB1 ATF3 RORC KAT2B HNF1A RELB ICOSLG LAMA3 FASLG MAPK3 CEBPE HDAC6 HTRA1 CARM1 PIAS1 SATB1 TP63 TRAF2 PLG CREB1 ETV5 CD2 IL18 RPL11 LPAR2 HOXD10 CD14 LILRB4 ADORA2A MAP3K14 IRF1 IFNAR1 ELF1 PIM2 HAVCR2 MAP2K3 TNFRSF18 PRKCA BIRC3 RNASE1 EGR1 GSK3B PTGS2 IL17F CIP2A TSC22D3 HSPB8 IL36B NFYB CRH PDCD1 IL1B UGDH FCGR3A S100A7 SSRP1 APP DPP4 NFKB2 PF4 NLRP12 NOD2 CHUK RIGI CD3E TAF6 CUX1 CNOT7 NFKBIA NPC2 OLR1 PIK3CD BCL11B SP1 POSTN PLAA TP53 PAPOLA H2AZ1 IL31 TNFSF12 ZBTB16 TAC1 SPP1 RETN CD69 TSLP CD46 IL2 CASP10 P2RX7 POLG PPARG FOXL2 PLAAT4 ITGAM SMAD7 THBD GRK2 IL22 SYK KLF2 KRT14 CDK8 RTKN IL15 CAMP SCD LCK S100A4 SMARCA4 ANPEP PTPRC YAP1 STAT1 EGF TNFRSF12A RUNX1T1 COL2A1 TLR8 GNA15 ERBB2 IKBKG IL21 STAT5B IKBKE PIK3CG NPC1 ITGB2 IKBKB CCL3 GATA3 IFNB1 ABL2 SIM2 CD40 ESR1 FASN ULBP1 PRSS2 EGFR NFATC2 NCR3 PIAS3 SBDS ALK FN1 TICAM1 NUPR1 ZFP36 MAPKAPK2 ZEB1 BST2 XCL1 FCER1G FPR2 FANCA CLU VEGFA THBS1 IL33 IFNL2 PRL AKT3 NCR1 TCF12 GLI1 TNFSF11 IL17D TAL1 C5 RPS15 SLPI SUMO1 SNAI1 PDCD4 CDK9 TBK1 CEBPA SND1 HNF4A SMPD2 RAF1 ICAM1 NR3C1 STAT2 TLR2 NCOA1 PTAFR ABL1 IRAK4 PNKP EZH2 TGM2 KLF5 PHB2 MAP2K7 HDAC1 IL23A PRKCQ HSPB3 ZAP70 ELAVL1 STK40 IL1RN DEK TNIP3 FCER2 ADRM1 ULBP2 PIK3R1 POLR2A PBRM1 PTGDR SCUBE3 AR SMARCB1 TERT FCGR2B SMAD6 RELA NFIL3 RUNX1 SPI1 MSR1 ERBB4 SOD3 NAMPT CTSZ PTPN22 BRD2 ANG SOX11 TNFSF14 SHH CDKN2C NCOR1 PPP2CA STAB1 ETS1 CXCL12 IL6 PAF1 SMAD3 ANXA1 COL18A1 CDKN2A RNASE2 IRAK2 EP300 CASP8 PTGER4 NR5A2 REL MAPK9 MAPK8 EIF2AK2 LHCGR IL13 TLR3 TRAF3IP2 CEBPD PURA USP18 CHI3L1 JUND S100A6 ATM RXRA RARB TNFSF9 FAT1 IL18RAP TNF MUC1 SCARB1 TRAF3 IL7 ITGAL FGF2 EPAS1 USF2 HSPB1 AGER RPS11 PLAUR PELI1 F7 RPS12 TSC22D1 TFRC IFNG IL5 S100A10 CRHR1 NOS2 HGF SP3 NFE2L2 RBPJ HDAC4 VHL CBX7 ZC3HAV1 TXN WNT5A PLD1 IL1A ADRB2 KLF6 JUNB FGFR1 CD5 LBP RNF216 LPAR1 HSF2 BRAF AHR UXT IRF4 ICOS PDLIM2 INS RPS18 PTGER1 TIRAP IL9 ZNF148 MMP2 TYK2 SOAT1 CYBB USF1 IGF1 SERPINA1 PLA2G4A KDM5A PTHLH SMARCA2 GATA6 CEACAM3 OSM TGFBR2 MAP2K6 MAP2K1 TLR9 HOXA9 SYVN1 BMP7 NFKBIZ NEDD9 MAVS GATA2 LILRA4 TLR4 ADAM15 HSP90AA1 TIMP1 TAF4B JAK2 NOTCH3 CDH1 CCN5 LIPG GATA1 POU2F1 FOSL1 CSF3 CD47 POPDC2 TLR1 CCN2 SARM1 PRKD1 IRF3 PRKCI TAB1 JAG2 ATF4 ATG7 FOXP3 IL37 KRAS OSMR XBP1 CRHR2 NFYA SOCS3 RB1 BACH1 CTNNB1 FOXO4 TNFRSF25 PGF STAT6 MYD88 TREM1 LILRA2 CD274 HDAC11 SOCS1 ITGB1 CDKN1A SELPLG STAT3 BRCA1 TNFSF10 RPL12 PSMD4 CCL2
Column: pone.0124877.s004.xls-Sheet0-Upstream_Regulator_Analysis_Day_4_left_vs_Day_4_right_LOCAL
Caption: top pathway list at Day 4; Z score 2.459, P value 1.72 x 10–19; **S4 Table**  URA of RNA-seq data for local response, Day 4.The data used for this analysis compared infected ears to non-infected ears from challenged mice.(XLS)  Click here for additional data file

Genes (312): S100A10 SMPD2 TGM2 DSG1 FCGR1A LRIG1 STAT6 TNFRSF18 LTBR PTAFR SELPLG LILRA4 JAK3 CD47 SOX11 LILRB4 TGFB2 TLR3 C3AR1 RPS6KA3 IL1A POLG SNAPC4 SFTPA1 C1QBP PAPOLA IL6 EGF TERT TBP GRK2 USF1 GFI1 HMOX1 MKNK1 IL25 TAB1 CD28 RNASE2 IL1B EBI3 FGFR4 TP63 KLB TXN ULBP1 TNFSF12 SMAD7 CDK9 SPP1 RELB FLII PRTN3 SARM1 PGF CASP1 TFAP2A STAT3 ATG7 HSF2 PLA2G4A RAMP3 NAMPT ZC3HAV1 CUX1 JAG2 TLR2 ITGB1 PYCARD LBP TNFSF14 HMGB1 POU2F2 ITGA5 IL32 HDAC11 IL13 CASP8 FANCD2 IFNA2 NGFR CD2 RNASEL TLR5 TNFSF9 IL17A TNFRSF1A BST2 EPAS1 IL9 TLR9 IKBKB TRPM2 RIGI RUNX1T1 FASN NCOR2 HSPB1 CD40LG SLAMF7 S100A7 YBX1 IL3 CXCL16 THBS1 MIF FOXL2 UBE3A MAPK14 IL12B TNFRSF25 MAP3K7 ATF6 P2RY1 F7 TLR6 JUN HSPA9 IFNG MYD88 CCL5 SNAPC2 LIPG PTGS2 SCD ELF3 CD209 TAC1 BDNF MEMO1 SCARB1 RUNX1 IAPP SAA1 TLR8 CALCR PROC PTPRR NCOA6 E2F1 LITAF ITGAX NFKBIA APOA1 NPM1 BCL11B ITGA4 NOD2 RNASE1 SOCS3 IRAK2 HMGN1 PTH PML FCER2 YWHAE S100A9 TREM1 LILRA2 GMFG KAT2B SMARCE1 NFATC2 EZH2 CLEC4M IL18 BMP7 THBD BIRC3 MAPKAPK2 TNF SNAPC1 CD69 CD300C KITLG MALSU1 NLRP12 FCGR2A IL27 LAMA3 TSC22D1 NCR3 CD274 RB1 POPDC2 FANCA ADRB2 H1-1 STAB1 PNKP SOAT1 ITGAM APP ANXA2 ELF4 ITGB2 IL1RN MRPL14 ULBP2 IRF4 MRPL12 TNFSF10 SMAD1 AMH AIM2 IL1RAP TNIP3 CEBPB HCK HAVCR2 OSM LPL IL17RA IL17F NLRP3 TLR1 FANCC GAPDH RELA TIRAP ESR1 PIK3R1 NFIX CEACAM3 RARA SIRT6 MUC1 CD14 RETN TNFSF11 ADORA2A AZU1 BTK CD163 TBPL1 ICAM1 LAIR1 C5 NRG1 CD4 NFKB1 STK40 S100A8 BTLA FCER1G ERBB2 CLDN7 IL2 SERPINA1 IRAK1 ZFP36 TLR7 MAP3K8 IL33 NCR1 ADAM15 DAB2 CD244 CAMP SPHK1 USF2 CTSZ IL15 NTRK1 CLEC7A RORC CSF1 CSF2 XIAP PDCD4 TNFAIP3 SNAPC3 CLEC11A IL37 CEBPD BSG S100A6 CSF3 PROK2 TGFB1 IL1R2 TLR4 PLG PIK3CD LONP1 FAT1 SPI1 PSMD10 SFN IL10 CASP10 CREM CD40 IL4 ELK3 NFKB2 POU2F1 C3 NR3C1 RBPJ P2RX7 RAF1 GPER1 AHR PF4 IRAK4 PDCD1 SYK PTGDR SP1 SP3 BIRC2
Column: pone.0124877.s007.xls-Sheet0-Upstream_Regulator_Analysis_Day_7_right_vs_Day_7_uninfected_SYSTEMIC
Caption: and inhibited pathways here (Tables 5 and 6; full URA data are available in S2–**S7**)  URA of RNA-seq data for systemic response, Day 7.The data used for this analysis compared non-infected ears from challenged mice compared to naïve mice.(XLS)  Click here for additional data file

Genes (49): MAP2K3 SCD DICER1 MAPK11 ETV1 MZF1 COL2A1 CD69 TIAL1 DVL3 IL1B PLD2 PIK3R1 IL13 XIAP TNF IL7 DDR2 IL6ST GNE S100A7 PF4 HOXA13 TLR7 SP3 IL17F IL1A RUNX2 KDM1A IL17A HMOX1 BIRC2 ILK SBDS HEXIM1 F7 JAG2 KRT14 ELF3 DVL2 STK40 STAT6 ATP8B1 AKT2 TLR5 TLR6 MKNK1 S100A4 BIRC3
Column: pone.0124877.s003.xls-Sheet0-Upstream_Regulator_Analysis_Day_1_right_vs_Day_1_uninfected_SYSTEMIC
Caption: URA of RNA-seq data from systemic response, Day 1.The data used for this analysis compared non-infected ears from challenged mice compared to naïve mice.(XLS)  Click here for additional data file

Genes (505): NFATC2 IL10 IL23A SND1 TSC22D3 SMAD1 IRAK4 ULBP1 IL25 FGFR1 ELF3 SLAMF1 KRT14 CASP10 BCL6 CASP1 CDH1 IRF8 TNFRSF12A TGFB1 NEDD9 CTSZ CD5 CRHR2 PML PTAFR HDAC6 PLD1 FANCA CREB1 NFKBIA PSMD14 PRSS2 HSPB8 NPC1 KITLG RNASE2 FANCC PTPN22 ZEB1 FCER2 NOX4 STAB1 IL1R2 KAT5 POPDC2 PRKCD ADAM15 PROC PPARG FCGR3A ITGB2 PLG CSF1 IL33 THBS1 EREG SCARB1 ITGAM JAK2 C5 NCR1 MAP3K14 FCGR2A RETN MTA3 LAMA3 PF4 LPAR2 CDC37 JAG2 FOXO1 SOCS1 KLF2 LILRB4 SHH HSPB2 SIRT6 SUV39H1 SMPD2 PRKCE JAK3 LAIR1 RAF1 MAPK8 APOA1 IFNL2 CREBBP PDLIM2 HNF1A PLAA P2RX7 IL6R IRAK1 NEUROG1 S100A7 PTGER4 LHCGR RELA SYK TNF BAG1 TLR1 IRF4 FES GLI1 ESR1 FN1 ANXA2 IL2 HSPB3 GFI1 STAT3 IL6 RPS12 HSPB6 SERPINA1 CXCL8 LPAR1 PLAUR IL5 RARA TGM2 IL7 EGF TLR4 PIK3CD WT1 HGF CD47 GMFG SMAD4 RNASE1 NLRP12 ABL2 PLA2G4A TLR3 LILRA2 SPHK1 CEBPB PIK3R1 NCOR1 ALOX15 EGFR PTPRC ULBP2 TRAF2 OLR1 IL17F SELPLG CCL5 NOTCH3 NFATC3 CYBB HSPD1 ATG7 S100A10 PELI1 JAK1 SOD3 HAS2 EBI3 TICAM1 TAB1 EZH2 JUND S100A4 IL21 HOXA10 TNFSF12 TERT MTOR ZFP36 PIM3 CASP8 AGER FOXL2 SOAT1 SOX11 USF2 DPPA3 PDCD1 ANXA1 IL22 FCGR2B TAPBP NFIX TSC22D1 MAP2K6 BRCA1 IRF2 IKBKG SARM1 FOXP3 PROK2 BRAF IRF9 SIRT1 ETS2 TP53 LEP RARB TXN MAPK14 IFNA2 FOXO3 RUNX1T1 CDKN2C PRTN3 ADAM12 KAT2B IL15 IL18 IL1A SPDEF NAMPT ITGAX MAP2K7 SPI1 TLR2 AMH HDAC4 FCER1G CD3E F2 IL37 IL32 SF1 KLRD1 CUX1 MAPKAPK2 ZNF148 LCK LIPG FAS SH2D1A TNFSF14 IKBKB RPL35A PURA TRAF3IP2 CD40LG BMP4 PRL DICER1 NOTCH1 TLR6 TNFRSF18 LBP MAPK1 EPAS1 IRF7 TIGIT H2AZ1 PLAAT4 BTK EGR1 HCK POU2F1 CHD3 PHB2 SRC IL17D FOSL1 IL12B NFE2 SMARCA4 MSR1 MYD88 MUC1 ADIPOQ NCOA1 CXCR4 SOCS3 MAP2K3 RPS6KB1 SFN CNOT7 CRHR1 IL24 TLR8 IL17A CTNNB1 IL1B CEBPE JUN CHUK IFNL1 COL18A1 REL SMAD3 MAPK3 GATA3 VEGFA TAC1 GNA15 CD2 MAVS CEBPA SP3 TRAF3 IFNG TNFSF11 FAT1 GATA2 ATF1 YWHAE NFATC1 IGBP1 PDCD4 HMOX1 STAT1 AXL GATA6 SYVN1 SP1 PRKG1 KDM3A ERBB2 PRKD1 ETV1 HDAC11 NR3C1 CLDN7 CLEC7A CIP2A HAVCR2 MIF TLR7 CD14 SMARCB1 ZC3HAV1 STK40 SATB1 IL13 LPL IL3 FOS ICOS HMGB1 MMP2 SMAD7 ZAP70 FPR2 PIM2 CSF3 TREM1 MSC PTGDR ID2 CD163 TNFSF9 RIGI NGF ADRB2 TBP CD46 RPL11 TRAF6 FOXA1 JUNB S100A9 TBX21 PIK3CA CD4 ANG SHC1 GSK3B FASN PRKCA TIMP1 S100A6 EIF2AK2 CEACAM3 CBX7 PIK3CG NFKBIZ HSF2 RPL12 PSMD4 MAP2K1 MAPK9 NOD2 IL36B COL2A1 S100A8 AR CRH GAPDH HOXA9 BST2 IFNAR2 OSM IL18RAP PPRC1 FASLG IGF1 PPP2CA SKI ALK CD69 PAF1 OSCAR CEBPD HNRNPA2B1 NPC2 ELF4 TYK2 PTGS2 YAP1 RNF216 GATA1 IKBKE PRKCI STAT2 F7 PIAS3 ITGAL XCL1 HRAS DACH1 TSLP SLAMF6 CCL2 RHOH MAP2K4 ELF1 NFKB1 ADORA2A HIF1A TNIP3 RUNX1 TLR5 SPP1 PLA2G2A IL27 TBK1 DEK RELB HOXD10 TLR9 RPS18 TNFRSF25 IFNB1 RUNX3 ETS1 XBP1 MAP3K7 STAT6 HIC1 GRK2 CDKN1A TIRAP RORC THBD CD244 HTRA1 CDKN2A ICOSLG LILRA4 IL13RA2 RPS11 BCL11B NLRC5 STAT5B CSF2 USF1 CD209 NCR3 NOS2 APP IL1RN CD274 IL4 RPS15 CDK9 HLX EP300 IRF1 CAMP ICAM1 BSG PGF HP RBPJ BMP7 ELK1 IRF3 HSPB1 IFNAR1 PRDM1 IKZF1 ITGA4 HSP90AA1 AHR XIAP BIRC3 HERC5 CCN2 USP18 IRAK2 CD40 CD28 SMAD6 TP63
Column: pone.0124877.s006.xls-Sheet0-Upstream_Regulator_Analysis_Day_7_left_vs_Day_7_right_LOCAL
Caption: not a top pathway under this condition (Z score 5.045, P value 1.04 x10-19; **S6 Table**)  URA of RNA-seq data for local response, Day 7.The data used for this analysis compared infected ears to non-infected ears from challenged mice.(XLS)  Click here for additional data file

Paper: PMC4406450
